Paper: PMC8008582
Gene lists read by software from the paper's tables and supplementary files (Rummagene). Names were converted to human gene symbols, whatever the organism studied; row order is not kept.

Column: 13073_2021_Article_867.nxml--Gene
Caption: trial, which examined the potential use of exome sequencing for extended newborn screening [19, **2**]  Genes on commercial laboratory NBS panels considered adult-onset by ASQMNF2SERPINA1HGDNAGAPRNP
Genes (5): HGD, NAGA, NF2, PRNP, SERPINA1

Column: 13073_2021_867_MOESM1_ESM.xlsx-Table_S1-Additional_file_1_Table_S1_Gene-disease_pairs_listed_on_all_four_commercial_neonatal_genomic_screening_panels
Caption: laboratory next-generation sequencing (NGS) NBS gene panels were identified: Baby Genes Supplemental Newborn Screening (**1**)  Additional file 1. An excel spreadsheet containing four tabs with Supplemental Tables S1-S4. Table S1. provides a list of the 74 gene-disease pairs included on all commercial panels with ASQM criteria scores, total score, and designated category for each gene-disease pair. Table S2. lists 88 additional gene-disease pairs that were scored for this manuscript following the publication by Milko et al. [19], including individual ASQM criteria scores, total score, and designated category for each gene-disease pair. Table S3. lists the 77 genes that appeared on one or more commercial laboratory NBS panels, but were designated by our group as ASQM Category 2 because they have childhood-onset but lower or no actionability. Table S4. includes 249 genes that were designated by our group as ASQM Category 1 due to childhood onset and high actionability, but were not listed on any of the four commercial lab NBS panels
Genes (73): ABCD1, ACADM, ACADVL, ACAT1, ADA, ARG1, ASL, ASS1, BCKDHA, BCKDHB, BTD, CBS, CFTR, CPT1A, CPT2, DBT, DLD, DUOX2, ETFA, ETFB, ETFDH, FAH, G6PC1, G6PD, GAA, GALE, GALK1, GALT, GCDH, GCH1, GLA, HADH, HADHA, HADHB, HBB, HLCS, HMGCL, HPD, IDUA, IL2RG, IVD, LMBRD1, MAT1A, MCCC1, MCCC2, MCEE, MLYCD, MMAA, MMAB, MMACHC, MMADHC, MMUT, MTR, MTRR, OTC, PAH, PAX8, PCBD1, PCCA, PCCB, PTS, QDPR, SLC22A5, SLC25A13, SLC25A20, SLC5A5, SMPD1, TAT, TG, THRA, TPO, TSHB, TSHR

Column: 13073_2021_867_MOESM1_ESM.xlsx-Table_S4-Additional_file_1_Table_S4_Gene-disease_pairs_designated_as_ASQM_Category_1_but_not_listed_on_any_commercial_lab_neonatal_genomic_screening_panel
Genes (236): ABCC9, ACTA2, ACTC1, ACTG1, ACTG2, ACTN2, ADGRV1, AIP, ALB, ALMS1, ANK2, APC, APOB, ATP6V1B1, BAG3, BMPR2, BRCA2, BRIP1, BSND, CACNA1C, CACNA1S, CACNB2, CALM1, CALM2, CARD11, CASQ2, CCDC39, CCDC40, CCNO, CDC73, CDKN2A, CIB2, CISD2, CLCNKB, CLDN14, CLPP, COL11A1, COL11A2, COL2A1, COL3A1, COL9A1, COQ6, CSF2RA, CSRP3, DES, DNAAF1, DNAAF11, DNAAF19, DNAAF2, DNAAF3, DNAAF4, DNAAF5, DNAH11, DNAH5, DNAI1, DNAI2, DNAJB13, DNAL1, DNMT3B, DRC1, DRC2, DRC4, DSC2, DSG2, DSP, EDN3, EDNRB, ELN, ESPN, ESRRB, F10, F11, F12, F13A1, F13B, F2, F7, F8, FANCA, FANCB, FANCD2, FANCE, FANCF, FANCG, FANCI, FANCL, FGF3, FGFR3, FOXE1, GATA1, GATA2, GATA3, GGCX, GH1, GIPC3, GLIS3, GP1BB, GP6, GP9, GPD1L, GPSM2, GRXCR1, HAMP, HBG2, HGF, HJV, HNF1A, HPS3, HRAS, HSD11B2, HYDIN, IL2RA, ILDR1, ITGA2B, ITGB3, ITK, JUP, KARS1, KCNA5, KCNH2, KCNJ2, KCNJ5, KCNK3, KCNQ1, KCNQ4, LARS2, LDB3, LDLRAP1, LMNA, LOXHD1, LRTOMT, MARVELD2, MAX, MCIDAS, MITF, MSRB3, MYBPC3, MYH11, MYH7, MYH9, MYL2, MYL3, MYO6, NBEAL2, NEXN, NFKB2, NKX2-1, NLRP3, NOTCH2, NRAS, ODAD1, ODAD2, ODAD3, ODAD4, OTOA, OTOG, OTOGL, P2RY12, PALB2, PCSK9, PHOX2B, PIK3CD, PKP2, PLAU, PLN, POLR1D, POU3F4, POU4F3, PROC, PROS1, PRPS1, PTEN, PTPN11, PTPRQ, RAB23, RASA1, RBM20, RDX, RET, RIT1, RPL11, RPL35A, RPL5, RPS10, RPS17, RPS19, RPS24, RPS26, RPS29, RSPH1, RSPH3, RSPH4A, RSPH9, RYR1, RYR2, S1PR2, SCN1B, SCN4A, SCN4B, SCN5A, SCNN1G, SDHB, SDHC, SDHD, SERPINC1, SLC19A2, SLC19A3, SLC2A9, SLC46A1, SLITRK6, SMPX, SNAI2, SPAG1, SRY, STAT3, STRC, TBC1D24, TBX19, TCAP, TCOF1, TEK, TFR2, TGFB2, TGFB3, TMC1, TNNC1, TNNI3, TNNT2, TP53, TPM1, TRDN, TTN, UNC13D, VCL, VWF, ZMYND10
